Source: Rummagene, which extracts columns of genes from supplementary tables. Genes are given as human symbols even where the study used another organism, and not in the table's order.

Genes (45): ABCB9, ABCB10, ABCC4, ABCD4, ABCA2, ABCA12, ABCC11, ABCB5, ABCF2, ABCB6, ABCC12, ABCA9, ABCA7, ABCC5, ABCG4, ABCC8, ABCD3, ABCA3, ABCA10, ABCC6, ABCG2, ABCB1, ABCC2, ABCA6, ABCG5, ABCF3, ABCC9, ABCC3, ABCA8, ABCB8, ABCB7, ABCA4, ABCD2, ABCC10, ABCC1, ABCG8, ABCF1, ABCA1, ABCA13, ABCB11, ABCB4, ABCD1, ABCA5, ABCG1, ABCE1
Column: 1479-7364-3-3-281.nxml--Gene
Caption: time, 21 ABC pseudogenes have been identified [8] and localised to chromosomal regions (Table **3**)  Human ABC transporter pseudogenes (adapted and modified from Piehler et al. [8])ABCA3ABCA10Abca14*Abca15*ABCB4ABCB10ABCC6ABCD1ABCE1ABCF2ABCG2

Genes (9): ABCA3, ABCB4, ABCA10, ABCD1, ABCB10, ABCC6, ABCG2, ABCE1, ABCF2
Column: 1479-7364-3-3-281.nxml--Parental_gene

Genes (22): ABCB9, ABCB7, ABCA4, ABCB6, ABCC2, ABCB8, ABCA9, ABCA8, ABCA7, ABCA10, ABCB1, ABCA6, ABCA2, ABCB11, ABCA13, ABCB5, ABCA3, ABCA5, ABCC1, ABCA12, ABCB10, ABCB4
Column: 1479-7364-3-3-281.pdf-3-ABCA1

Genes (13): ABCC12, ABCD2, ABCD4, ABCC10, ABCD1, ABCC5, ABCD3, ABCC8, ABCE1, ABCC4, ABCC11, ABCC9, ABCC6
Column: 1479-7364-3-3-281.pdf-4-ABCC3

Genes (8): ABCF2, ABCD1, ABCG2, ABCE1, ABCA10, ABCC6, ABCB10, ABCB4
Column: 1479-7364-3-3-281.pdf-6-ABCA3

Paper: PMC2752038
